Paper: PMC8987777
Source: Rummagene, which extracts columns of genes from supplementary tables. Genes are given as human symbols even where the study used another organism, and not in the table's order.

Column: fimmu-13-805967.nxml--Unnamed_0
Caption: deletion. The proportions of the 10 genes with amplifications and deletions are shown in **Table 1**  The proportion of 10 genes related to m1a modification that have undergone amplification and deletionwriterTRMT61BTRMT6TRMT61AreaderYTHDF2YTHDF3YTHDC1eraserALKBH3
Genes (7): ALKBH3, TRMT6, TRMT61A, TRMT61B, YTHDC1, YTHDF2, YTHDF3
